Paper: PMC4666616
Source: Rummagene, which extracts columns of genes from supplementary tables. Genes are given as human symbols even where the study used another organism, and not in the table's order.

Column: pone.0143897.s008.docx-0-Gene
Caption: the expression levels of HPRT1 gene. Primers used for the qPCR are indicated in **S2 Table**  Primers used in the quantitative-RealTime-PCR (qPCR).(DOCX)  Click here for additional data file
Genes (7): BCL2 BIRC3 CDKN1A HPRT1 IER3 OSM PIM1
